Paper: PMC12634634
Gene lists read by software from the paper's tables and supplementary files (Rummagene). Names were converted to human gene symbols, whatever the organism studied; row order is not kept.

Column: Table2.docx-0-Gene; Table2.docx-0-Gene_1
Genes (12): C12orf56, CCL3L3, CCL4, PRIM1, CCL3, CXCL8, CXCL1, DNAAF1, CXCL2, GRIP1, OSR2, EREG

Column: Table3.docx-0-cytokine_chemokine
Genes (6): CXCL2, IL6, CCL4, CCL3, CCL20, CXCL1
